Paper: PMC11111739
Source: Rummagene, which extracts columns of genes from supplementary tables. Genes are given as human symbols even where the study used another organism, and not in the table's order.

Column: 41598_2024_62069_MOESM1_ESM.xlsx-Table_S1-Unnamed_1
Genes (726): ACE, ACHE, ACP1, ACP5, ACP6, ADA2, ADAM12, ADAM19, ADAM22, ADAM23, ADAMTS13, ADGRE2, ADH4, ADH5, ADH7, ADIPOQ, ADM, AFM, AFP, AGT, AHSG, AKR1A1, AKR1B1, AKR1C1, AKR7A2, ALCAM, ALDH3A1, ALPG, ALPP, AMY1A, AMY2B, ANG, ANGPTL1, AOC1, AP1G2, APCS, APMAP, APOA1, APOA5, APOB, APOBEC3G, APOF, APOH, APOL1, ARFIP1, ARHGAP1, ARSB, ART3, ART4, ASIP, ASPH, ASPN, ATP1B2, AZU1, B3GALT6, B3GAT3, B3GLCT, B3GNT8, B4GALT1, B4GALT2, B4GALT6, BCAN, BOC, BPI, BPIFA2, BPIFB1, BPNT2, BST1, BTD, BTNL8, C1QC, C1QL1, C1QTNF3, C1QTNF5, C1RL, C1orf56, C3, C4BPA, C5, C7, C9, CA1, CA10, CA13, CA3, CA6, CA8, CACNA2D3, CALCOCO2, CAPG, CASP3, CBLN1, CBLN4, CBR1, CBR3, CCDC126, CCL14, CCL15, CCL16, CCL18, CCL23, CCL25, CCL27, CCL3L1, CCL4, CCL4L1, CCL5, CCL8, CCN2, CCN4, CCN5, CCNH, CD14, CD177, CD200R1, CD274, CD300A, CD300C, CD300E, CD33, CD48, CD55, CD59, CD5L, CD7, CD8A, CDCP1, CDH11, CDNF, CDON, CEL, CFH, CFHR1, CFHR4, CFHR5, CFI, CHIT1, CHL1, CHRDL2, CHST12, CHST9, CKM, CLEC11A, CLEC12A, CLEC1B, CLEC3B, CLEC4C, CLIC5, CLMP, CLN5, CLPS, CNDP1, CNP, CNTFR, CNTN1, CNTN2, CNTN4, CNTN5, CNTNAP2, COCH, COL15A1, COL18A1, COL6A1, COLEC12, CP, CPA4, CPB1, CPB2, CPM, CPNE1, CPQ, CPXM1, CPZ, CREB3L4, CREG1, CRELD1, CRHBP, CRISP2, CRISPLD2, CRLF1, CROT, CRP, CRTAC1, CRTAM, CRYZ, CSF1, CSF2RB, CSGALNACT2, CST1, CST2, CST3, CST4, CST5, CST6, CST7, CTRB1, CTSB, CTSC, CTSD, CTSF, CTSH, CTSS, CXCL10, CXCL11, CXCL16, CXCL6, CYB5D2, CYTL1, DCBLD2, DEFA1, DEFB1, DEFB104A, DKK1, DKK2, DKK3, DLK1, DLL1, DNAJC30, DNER, DPEP1, DPP7, DPT, DSC2, DSG2, DUT, DYNLL2, EBI3, ECH1, ECM1, EDAR, EFEMP1, EGF, EMILIN3, ENDOU, ENPP5, ENPP7, ENTPD1, ENTPD5, EPHA2, EPHB2, EPHB6, ERAP1, ERAP2, ERLEC1, ERO1B, ESAM, ESD, EVA1C, F10, F11, F13B, F7, FABP1, FAH, FAM151A, FAM171B, FAM20A, FAM3B, FAM3D, FBLN1, FCER2, FCGR2B, FCGR3B, FCN1, FCN2, FCN3, FCRL1, FCRL3, FCRL4, FCRL6, FETUB, FGF2, FGFBP3, FGFR3, FGL1, FKBP7, FLRT2, FLRT3, FLT4, FMOD, FN1, FRZB, FSTL1, FTCD, FUT3, FUT5, FUT8, GAA, GALNT16, GALP, GDI2, GFRA1, GFRA2, GFRAL, GGH, GHR, GKN2, GLCE, GLO1, GLRX2, GLTPD2, GNLY, GNMT, GNPTG, GNRH2, GP1BA, GP5, GP6, GPC1, GPC5, GPNMB, GPX7, GRAMD1C, GRN, GSN, GSTA1, GSTM3, GSTO1, GSTP1, GZMM, H6PD, HAVCR2, HBZ, HDGF, HDHD2, HGFAC, HIBCH, HP, HPGDS, HPSE, HPX, HS6ST1, HSD17B14, HSP90B1, HSPB1, ICAM1, ICAM5, ICOSLG, IDO1, IDUA, IFI16, IFNAR1, IFNLR1, IGDCC4, IGF2R, IGFBP5, IGFBP7, IGFLR1, IGLL1, IL10RB, IL11RA, IL12B, IL12RB2, IL15RA, IL16, IL17RA, IL17RB, IL17RD, IL18, IL18R1, IL18RAP, IL1R1, IL1R2, IL1RAP, IL1RN, IL23R, IL27RA, IL36R, IL5RA, IL6ST, IL7, IL7R, INPP5B, ISG15, ISLR2, ITIH2, ITIH5, JAM3, KDR, KIAA1549L, KIAA2013, KLK10, KLK13, KLK7, KLK8, KLRB1, KNG1, KYAT3, LAG3, LAMC2, LANCL1, LBP, LCT, LEAP2, LECT2, LEPR, LGALS2, LGALS3, LGALS3BP, LGALS4, LGALS9, LGMN, LHB, LILRA3, LILRA4, LILRA5, LILRA6, LILRB1, LILRB2, LILRB5, LIPN, LMAN2L, LMNB1, LPA, LRIG3, LRP11, LRP12, LRP8, LRPAP1, LRRC15, LRRC4C, LRRN1, LSAMP, LY9, LYVE1, MAN1A2, MAN1C1, MAN2B2, MANBA, MANEA, MANF, MANSC1, MANSC4, MAPK13, MAPKAPK2, MATN4, MBL2, MCAM, METTL24, MFAP2, MFGE8, MGAT2, MGAT4B, MGP, MIA, MMP1, MMP10, MMP12, MMP7, MMP8, MMP9, MPO, MRC2, MSMB, MTHFS, MTRF1L, MXRA7, MYORG, NAAA, NAGK, NAGPA, NCAM1, NCAM2, NCR1, NEGR1, NELL1, NEO1, NFASC, NID2, NLGN2, NMB, NMRAL1, NOG, NPNT, NPPB, NPTX1, NPTXR, NPW, NQO1, NQO2, NRP1, NRP2, NT5C, NTM, NTN1, NTN4, NTNG1, NTRK3, NUDT12, NUDT9, OAF, OAS1, OBP2B, OLFM1, OLFM2, ORM1, OSCAR, OSMR, OXT, PAM, PATE4, PCBD1, PCDH9, PCOLCE, PCOLCE2, PCSK1, PCSK9, PCYOX1, PDCD1LG2, PDCD5, PDE5A, PDGFD, PDGFRB, PDIA3, PDIA5, PDLIM4, PEAR1, PEBP1, PENK, PF4V1, PGLYRP1, PGLYRP2, PGM1, PI3, PIANP, PIGR, PIP, PKDCC, PLA2G2A, PLA2R1, PLAT, PLAU, PLAUR, PLEKHA7, PLG, PLXNA1, PLXNB2, PLXNC1, PNLIPRP2, POFUT1, POFUT3, POGLUT1, POGLUT3, POMGNT2, POSTN, PPA1, PPID, PPIE, PPIL1, PPT1, PRCP, PRDX6, PREP, PROK2, PRSS22, PRSS57, PRTN3, PRXL2A, PSAP, PSAPL1, PSG3, PSG4, PSMB1, PTGDS, PTGFRN, PTGR1, PTHLH, PTN, PTPRU, PXDN, PYY, PZP, QDPR, QPCT, QPCTL, QSOX1, QSOX2, RAB6B, RARRES1, RARRES2, RBP4, RECQL, REG1A, REG3G, REG4, RELT, RET, RETN, RFESD, RGMA, RGMB, RIDA, RMDN1, RNASE1, RNASE2, RNASE3, RNASE4, RNASE6, RNPEP, ROR1, RPN1, RRM2B, RSPO3, RSPO4, RTN4R, S100A4, S100A7, SCARF1, SCARF2, SCG3, SCUBE1, SECTM1, SELL, SELP, SELPLG, SEMA3C, SEMA3E, SEMA3G, SEMA4C, SEMA4D, SEMA5A, SERPINA1, SERPINA11, SERPINA3, SERPINA4, SERPINE2, SERPINF1, SERPINF2, SFRP4, SFTPB, SHANK3, SHBG, SHMT1, SIGLEC12, SIGLEC14, SIGLEC6, SIGLEC7, SIGLEC9, SIRPA, SIRPB1, SIRPG, SLAMF7, SLITRK3, SMOC1, SMPD1, SNCA, SOD3, SPARCL1, SPATA20, SPINK1, SPINK2, SPINK5, SPINK6, SPINT2, SPINT3, SPOCK2, SPOCK3, SPON1, SPON2, SRL, ST3GAL1, ST3GAL6, ST6GALNAC6, SULT2A1, SVEP1, SWAP70, TAPBPL, TCN1, TCN2, TEK, TEPSIN, TF, TFF1, TGFB1, TGFBI, THBS2, THBS4, THSD1, TIE1, TIMP2, TIMP3, TIMP4, TIRAP, TMEM106B, TMEM132A, TMEM132C, TMEM132D, TMEM190, TNFAIP6, TNFRSF10B, TNFRSF11A, TNFRSF19, TNFRSF6B, TPST1, TPST2, TREM1, TREM2, TREML1, TREML2, TXNDC15, TYMP, TYRO3, UBASH3B, UCMA, UGT1A6, ULBP3, UNC5C, UNC5D, UROS, UST, UXS1, VAV1, VEGFA, VEGFC, VIT, VSIR, VWA2, VWC2, WARS1, WFDC1, WFDC5, WFIKKN1, WFIKKN2, XCL1, XXYLT1, ZG16B
